Paper: PMC11720239
Source: Rummagene, which extracts columns of genes from supplementary tables. Genes are given as human symbols even where the study used another organism, and not in the table's order.

Column: ijms-26-00136.nxml-Table_4-Name
Genes (8): FGFR4, IGF2BP3, LRRN2, MGMT, NR2E1, PLXDC2, SFN, TP73
